Paper: PMC8765733
Gene lists read by software from the paper's tables and supplementary files (Rummagene). Names were converted to human gene symbols, whatever the organism studied; row order is not kept.

Column: 40104_2021_Article_654.nxml--Gene_name
Caption: Waltham, MA, USA. The primer pairs used for RT-qPCR amplification are listed in Table **3**  The sequences of primers specific to the analyzed genes expression in the longissimus thoracis muscle of lambsForwardSCDELOVL5FASNFADS1LPL
Genes (5): ELOVL5, FADS1, FASN, LPL, SCD
